Paper: PMC11287905
Source: Rummagene, which extracts columns of genes from supplementary tables. Genes are given as human symbols even where the study used another organism, and not in the table's order.

Column: jmc-15-186-s001.pdf-0-MedLine_Plus
Genes (19): KCNJ2 SCN4B PRKAG2 GJA5 ABCC9 KCNA5 NUP155 MYL4 SCN2B KCNE2 KCNQ1 SCN1B RYR2 NKX2-5 SCN5A NPPA KCNH2 LMNA SCN3B
